Paper: PMC4260675
Gene lists read by software from the paper's tables and supplementary files (Rummagene). Names were converted to human gene symbols, whatever the organism studied; row order is not kept.

Column: fonc-04-00320.nxml--Gene
Caption: CDKN**2**  Alterations in major pathways in SqCCEGFRERBB2ERBB3FGFR1FGFR2FGFR3KRASHRASNRASRASA1NF1PIK3CAAKT2AKT3PTENCDKN2A methylationCDKN2A mutationCDKN2A Exon skip.CDKN2A Hom del
Genes (15): KRAS, AKT2, NF1, PTEN, RASA1, ERBB3, HRAS, FGFR3, FGFR1, NRAS, EGFR, ERBB2, AKT3, PIK3CA, FGFR2
